Source: Rummagene, which extracts columns of genes from supplementary tables. Genes are given as human symbols even where the study used another organism, and not in the table's order.

Genes (52): ATP5PO CCR9 GDPD5 CDC42 CEBPB ASCC1 CLCN2 GAR1 ACOD1 DUS1L CALR MAPK8 TPM4 MMP2 IL10 PDIA4 CRYAB MLF1 CSF3R NEK2 PTTG1 ABCE1 TMA16 LGMN FAM20C CISH KRT8 DDIT4 COA5 EMP2 BLVRB FLNC PARVB PRELP CCN2 FKBP5 MBP TNNC2 SOCS1 CHAC1 MYL4 MXD4 CCR8 CPT1C LBP PLCB4 UQCRH COX16 MMP13 FMO5 TUFT1 OTOS
Column: mmc1.xls-Table_S5-Unnamed_2
Caption: Supplementary material

Paper: PMC4969262
